Paper: PMC4793296
Source: Rummagene, which extracts columns of genes from supplementary tables. Genes are given as human symbols even where the study used another organism, and not in the table's order.

Column: bsr036e313.nxml--Gene
Caption: proteins and enzymes are required for activation and breakdown of fatty acids via FAO (**Table 2**)  Proteins involved in mitochondrial fatty acid β-oxidation (FAO)CPT1ACPT1BCPT1CCPT2SLC25A20SLC22A5ACADVLACADLACADMACADSACADSBHADHAHADHBACAA2HADHACAD9ACAD10ACAD11ETFA, ETFBETFDHECHS1ECI1ECI2DECR1ECH1PCCA, PCCBMCCEMUT
Genes (25): ACAA2, ACAD10, ACAD11, ACAD9, ACADL, ACADM, ACADS, ACADSB, ACADVL, CPT1A, CPT1B, CPT1C, CPT2, DECR1, ECH1, ECHS1, ECI1, ECI2, ETFDH, HADH, HADHA, HADHB, MMUT, SLC22A5, SLC25A20
